Paper: PMC12362978
Gene lists read by software from the paper's tables and supplementary files (Rummagene). Names were converted to human gene symbols, whatever the organism studied; row order is not kept.

Column: 40779_2025_636_MOESM3_ESM.xlsx-Tabel_S4-Unnamed_10
Genes (18): CD93, CELF4, CEP162, CTNND2, DNAJC14, HJURP, HSPA12A, ITPR2, KCNN3, LRP1B, LTF, MYH6, RAB44, SARNP, SLIT2, SNAP47, STK32B, ZNF678

Column: 40779_2025_636_MOESM3_ESM.xlsx-Tabel_S5-Unnamed_10
Genes (17): ALKBH3, ANGPTL7, ANKRD13C, CALCB, FMNL2, GADL1, KANK1, MTOR, NALF1, NEK11, RAB44, SLC25A46, TFG, ZFR2, ZFYVE28, ZNF547, ZNF548

Column: 40779_2025_636_MOESM3_ESM.xlsx-Tabel_S6-Unnamed_10
Genes (67): ADAMTSL1, ARHGDIB, ARHGEF4, CCDC30, CMTR1, CNGB1, CNTNAP2, COLGALT2, CRYBB2, CTNND2, DACH1, DNAJB14, DOP1B, DTWD2, DYNC2H1, ELF2, ELMO1, FLT1, FN3KRP, FOXJ3, GABRA2, GLO1, GNGT1, GRM7, HMGCLL1, KCNS3, LDB3, LEPR, LHX3, LRBA, LRRC36, LRRC4C, LUZP2, MAML2, MSTO1, MTUS2, MYH6, NCK2, NCOR2, PAFAH1B2, PAIP2B, PALM2AKAP2, PCSK5, PDCD2L, PDE8A, PRKG1, PSMD1, PXDNL, RBPJ, ROBO1, SACK1B, SCUBE3, SLC2A12, STK32B, TEAD3, TEX9, THADA, TMEM135, TMEM167A, TRAPPC9, VAV3, WAPL, XRCC4, YY1AP1, ZNF385D, ZNF638, ZNF76

Column: 40779_2025_636_MOESM3_ESM.xlsx-Table_S10-Table_S10_Results_of_PheWAS
Genes (10): ARHGEF4, CNTNAP2, DYNC2H1, LUZP2, MYH6, PAIP2B, SACK1B, TMEM167A, XRCC4, ZNF638
